Paper: PMC6197266 (part 2 of 2)
Source: Rummagene, which extracts columns of genes from supplementary tables. Genes are given as human symbols even where the study used another organism, and not in the table's order.

Column: 41467_2018_6365_MOESM4_ESM.xlsx-ND8-Gene_Name
Caption: of nuclear aggregates upon proteotoxic stress is not dramatically affected upon NEDD8 knockdown (Fig. **1**)  Supplementary Data 1
Genes (1935): WNK1 H3-3A TUFM HSPA6 MTA2 SEPTIN11 PHF5A ATP5PB PPP2R1B ARHGEF1 SNX27 RPS13 PEF1 PEA15 DDX42 WARS1 SCFD1 RIF1 TALDO1 HSD17B12 GABPA SART3 CCT3 LARP7 FBXL12 USO1 NT5E POP4 CHTOP WDR46 EPHA2 ASCC3 RPF2 AHSA1 SPTBN1 PRMT1 STXBP1 CTNNA1 EIF2S1 WDR5 RPL3 KPNA1 SMC1A EHMT2 SARNP ACSL3 PRDX5 MYO1B HSD17B4 UTP20 NVL MYG1 QNG1 TIMM50 EIF3M SEC16A MMS19 TRIM28 ANXA11 ACTR2 SNRNP40 RFC5 MAGEA10 SEC13 H2AC21 BLVRA TM9SF2 SEC22B CLPTM1 CHERP GALK1 VPS45 MCMBP PDCD11 SMS RARS1 H1-4 DDX24 UBE4B WRNIP1 EPM2AIP1 TBL2 TRAF1 SLFN5 LBR SPTAN1 GLRX3 CNOT1 PSMA7 PTGES3 SMARCC2 UCK2 ACTB ANXA1 RPN1 SUMF2 IMPDH2 COTL1 PKM SGTA MYH14 ABT1 NOP2 FOCAD RGPD8 HADH WASHC5 ARMC9 LRWD1 EIF4A1 DHX30 EIF3F UHRF2 SPAG9 NAP1L4 SEC24A INTS3 EDC3 NSD2 APEX1 GTPBP4 MRPL15 RPS14 GNA11 PYGB EEA1 SERPINE1 CEP170 EIF2AK2 TTLL12 CBX5 DFFA ZC3H15 VAPA LMAN1 FUBP3 NDUFA9 PPP4R1 NMNAT1 CDC37 RPL27 BAZ1B U2AF1 MAPRE2 NDUFS3 SLTM HSPD1 RPS17 NFKB1 CHLSN TMOD3 ETFA RAB3GAP2 NOSIP NLE1 EIF2S2 INTS1 UGDH SPC24 UGGT1 DNAJB1 RABGAP1 RPS5 MRPS23 SNRPB2 NUP93 PHB1 WDR74 CPT1A RRP1B KTI12 CAPRIN1 CTAG1A SMARCB1 WFS1 ACTG1 STAG1 YARS2 MRPL44 GART CKAP5 CTTN MGST3 TRIP11 NEDD8 EHMT1 RBM15 TARDBP H2AC25 UBE2V2 SNX2 RAB11B STK10 MYH10 ARID2 DNM1L ATP6V1E1 DIAPH1 UBE4A UBE2N ZC3H18 ACTN1 RPL10A PSMA4 RPS7 UBA6 RBM33 NTMT1 ARHGEF2 SFSWAP CAVIN1 RAB10 IWS1 UTP15 PFN2 PMPCB TRMT1L PDLIM5 ANKHD1 AUP1 MCM3AP PABPC4 AP1B1 RPTOR PSMC5 SCRIB NOP53 NOM1 KIF4A NUP188 TIAL1 CS SMC6 NT5C2 TOR4A WTAP NXF2 AURKB PPP1CB RPA1 UBA3 PRKCI LRSAM1 DTYMK SRP54 GRSF1 BIRC6 RAP1B PTPN1 RIN1 GANAB PPP2R5E IARS1 RPS23 MCM7 SRPK1 WDR11 SUPT5H FRYL SNX5 ATG7 PTPN23 TXNDC9 HP1BP3 VARS1 POM121 UTRN H1-0 H3C1 PPIB HLA-B HPRT1 ANAPC7 GTF3C1 ATP6V1A PLEC PHF14 FBXL18 VDAC1 RSL1D1 AFF4 TRIM47 P4HB MPHOSPH8 GFPT1 SRSF9 SUGP2 SRSF7 PATL1 G6PD PSMC3 SIPA1L1 MRPS27 NCAPG SEC23A HADHB PPP1R13L ZC3HAV1 RPL10 PELP1 CGAS GMPS PLEKHA5 SMG9 SH3GL1 TOMM40 PPIG TSPYL1 CENPC IRF2BPL SMC3 DHX16 EPG5 TCOF1 ADAR GEMIN4 TAF15 MSH6 TRA2A GOLGA2 WDR18 NRDE2 G3BP2 ILF2 CALCOCO2 RPL22 IMP3 TIGAR U2AF2 NOMO2 RCC1 GTF3C5 DCTN2 MYBBP1A NUDT1 DDX18 CNN3 H3C15 SEC23B COPB1 NDRG3 COPA RMDN3 CKB UBR1 YTHDC1 LDLR USP14 STAT1 CAP1 SF3B4 PFKP YWHAZ RTRAF COPZ1 VAPB ARFGEF2 PEPD TRRAP RBM27 RBM28 AHCY WDR12 RUVBL2 H3-7 ERO1A DST RTN4 MOV10 ACTR3 PTDSS1 SNRPA1 ARF6 INPPL1 NDUFS2 SNRPG SUPT6H EIF3K ADD1 HEATR1 ST13 CACYBP H1-10 PREP PSMD6 NELFE COIL OVCA2 ABI1 RPS27 LMNB2 RPL23 DYNC1H1 PSMA6 DNAJA2 RANGAP1 GEMIN5 RAI1 COPS6 XRCC1 SF1 ATAD2 RIOX1 PARVA MAPRE1 FOXK1 DHCR7 SUPT16H RPL26L1 SH3GLB2 ERC1 CYRIB RPL38 MTA3 TRIP13 STAU2 RTCA GNB1 STOML2 INA TASOR NOP56 BMS1 MRPS9 THOC5 ILF3 PA2G4 NUP160 RPS12 TPI1 GTF2I PRMT5 VIM MYO1C EFHD2 NIBAN1 GSPT2 GALM POGZ EEF1A1 GIGYF2 PCNT BTAF1 POLR1G MED12 EIF4G1 DDX55 NUP98 MEN1 NASP ATXN2L AP3D1 RB1CC1 ESYT1 XPO7 RBM4B RPL4 PPP1CA NOP9 PRKACA ECPAS POLA1 HNRNPH2 MEPCE RAP1GDS1 TCERG1 RAB21 PPM1F FDFT1 RBM10 PPHLN1 SSRP1 ARPC4 PRKAR1A CTNND1 HCFC1 ITCH FNTA UBE2D2 VPS50 PSMC1 CSNK2A2 ADI1 PRKAR2A MDC1 LUC7L2 PAIP1 LUC7L3 AHNAK QRICH1 MAD1L1 HSPA9 CSDE1 FLNB EPB41L2 KIFC1 SFPQ EIF2B4 PSMD12 WDR75 HUWE1 H2AZ1 IGBP1 MVP RFC3 RBM34 PDE12 NIP7 MED23 SF3A3 MYL12A PRKAG1 SRBD1 VCL MCM2 NCAPD3 BRD4 DDX56 VDAC2 ZFR MRPS2 AP2B1 NOP58 ELP1 EIF4G3 RPL15 TARBP2 SMC5 SOAT1 AARS1 GSTM3 IPO5 CRNKL1 SMU1 PGD DIDO1 RBM17 CORO1C DNAJC10 RPL14 PRPF38A MYOF ACACA CTPS1 PSME4 DDX51 DARS1 DYNC1LI1 GSDME SLIRP ZFAND1 TRAP1 SYNE2 CUL3 BCAS2 POLR2H TOMM34 CAPN2 ARFGEF1 RFC2 CCAR1 LRBA UBR2 EXOSC10 PTBP3 MAP1S NUP37 OPA1 EIF4G2 MAP2K3 PSMA1 RPLP0 STT3B HNRNPUL1 UAP1 TSLIG3B RAB32 TCP1 PWP2 AARSD1 CLIC1 GDI2 TFCP2 ABCF1 HSP90AB1 YWHAG VPS52 UNC45A DHX15 HSPBP1 PPAN EIF4A3 PPP2R5C UCHL1 SERPINB6 PPIF PPIL1 RBM12 FKBP5 EIF2AK4 NOL9 OGFR UBA1 CAMK2B SF3B3 CAPZB RDH11 CASP8 ATP2A2 SUB1 PSMD3 HNRNPLL HDLBP PPP2R5D TUBB2A TUBB3 STOM DDX27 CAV1 EIF3E ALDH3A2 SRP68 PWP1 CPSF3 SLC25A6 CWC22 GCLM RANBP2 CNN2 RSF1 STAT3 FYTTD1 CTNNA2 PRDX4 PDIA6 MACF1 RPAP1 RNGTT ERP44 ELAVL1 UFD1 COMMD8 LAS1L DDX1 MACROH2A2 TNPO2 AP1M1 DNAJB6 AP1S1 GTF2B RPRD1A HNRNPH3 SH3KBP1 EEF1D SVIL EIF2B5 TOP2B ADNP GAK GNAI3 MAGOH RAD50 PSMD2 RPL7L1 TES PRDX1 PPP2CA MDN1 RNH1 PPID DDX39B SCAF4 CSE1L PPP6R3 MCM4 RPL7A PPP1R8 ADRM1 NOL8 STIP1 UBXN4 EXOC5 CTR9 GSN TDRD12 IGF2R TDRKH URB1 DNAJC13 SMC4 ROCK2 RHOA PNN MICAL1 UTP14A USP22 MPST SNW1 TBK1 ATG3 AFDN PCID2 NQO1 SUMO3 ARMC6 DDX3X UBQLN2 RPAP3 TUBB ELOA AKAP8 TSFM PUM3 HNRNPL SND1 XPNPEP1 PPP1CC GFM1 TBCE RBM25 CTSD PSMD13 RPLP1 PFAS YARS1 HLA-C HINT1 CCT4 FANCI RPL13A EIF3H RPL31 AP1G1 MBNL1 UAP1L1 BAG5 SRSF1 PLRG1 NAE1 PBDC1 RPS18 NUDT21 SNRPD2 RNF213 ACLY AAGAB RPL19 PNO1 KRT18 CLNS1A SAR1B ETFB SHMT2 PARP1 NGDN OLA1 NMD3 AASDHPPT NACC1 MAGEA4 SNX9 MCM3 RAN CIAO2B SEC24C CCDC59 GPKOW NOP16 HDAC1 COPS5 AKAP12 UFL1 CTSB AP3B1 RRP1 THRAP3 PEG10 MYH9 SON SRSF10 YBX1 PGAM1 SCAF1 CPSF2 UBE2O PLCG1 MSI2 KRI1 LARP4 PES1 CEBPZ SMCHD1 ANXA2 HNRNPR RAC1 AK6 SAMD4B BYSL BCAR1 HYOU1 CD44 SNRNP200 DDX31 PSMD4 CPSF6 HSPA1A RELA RNF40 DICER1 PRPF39 PSMB2 MLKL LTN1 APOL2 STRAP ATP13A1 IK YES1 MFAP1 MTA1 RBM4 RPL18 CD2AP SMARCC1 HNRNPUL2 PDS5B NCBP2 AKT2 ERCC3 SYNJ2 WDR1 NCAPH SSB KHDRBS1 TELO2 RBM6 LRPPRC SUMO2 DNAJC9 PDIA3 TOP2A NIFK SEC31A TPR STAM PRPS1 PPIH GNL1 PPFIBP1 UTP18 PLIN2 DNAJB11 DIS3 POLR2E POLR1E DYNC1I2 NUP153 RBM42 PLD3 NOC3L HNRNPU PPP4R3A ELAC2 SURF6 NOC4L CHAMP1 HMGA2 IFI16 DAP3 BRIX1 NRDC RBM39 SRSF5 PMVK POLR2A DHX9 HSP90AA1 FBXL15 INTS6 VPS35 DDX49 KIF21A EIF2A GNL3 LMNB1 HSPH1 PPP1R12A MTX2 ARHGEF28 TRA2B CLIP1 RBBP7 MRPS7 HM13 RCC2 NUP210 SNX3 SRRT PDHB PGRMC1 DDX41 RBM3 CBX3 RPL21 FLOT1 SF3A1 NUMA1 SRRM1 NONO YLPM1 RPSA DHX37 TUBA1B IPO9 NUP85 DYNLL1 UPF1 ANAPC1 RBFOX2 ACTL6A NPEPPS RPRD2 SRP72 PDLIM7 ETF1 LUZP1 OGT ATP6V1C1 VASP UBE2Z CLIC4 MKI67 MATR3 TRAPPC3 FBL TJP1 DCAF13 NELFCD AXL DDX10 SEPTIN10 IGF2BP3 YTHDF2 FLNA NMT1 UBE2K MVK PUS1 ANLN WDR36 CRKL ERLIN1 RPS3A TSN DLAT EHD2 TOM1 CAPZA2 HNRNPD BANF1 RPL27A AKAP8L SPOUT1 TSPYL5 BCLAF1 SH3GLB1 KTN1 SNRPA MAGOHB NARS1 KPNA3 SLX9 CNOT12 IPO7 TIPRL DNAJA1 ATP6V0D1 SYNE1 ATP5PO FRG1 SIPA1L3 NSA2 VPS26A RPA2 DNAJC7 CCT5 DDB1 FDPS RPS6 DHX8 FBLL1 TAP1 PIP4K2C AAMP ANXA5 DHX33 SCD PCYT1A PSMC4 TTI2 ZW10 CYB5R3 USP24 TPRG1L UBA2 RAB2A TECR TUBB8 USP7 RBM8A RACK1 HGH1 NXF1 SRSF11 RANBP6 DNTTIP2 PHIP TBL3 KDM5D DNMT1 PTRH2 TRIM25 HNRNPA0 SDAD1 PRPF19 DECR1 EIF3I NDUFS1 WDR43 IPO8 VCP MIDEAS ITPR3 METAP1 LDHB NUP205 AP3S1 IGF2BP1 RPS9 SNX1 STAU1 TOP1 ARF1 ERH PSME2 XRCC6 PGM3 CPM FAM91A1 RPS4X CAMK2D CBX1 SQSTM1 DDX52 EIF3A LACTB2 DEK SBDS CLINT1 TPD52L2 EIF5B RPL18A GNAI2 YWHAB FKBP4 PRKDC PHGDH ISG15 VPS35L SCAF11 GLOD4 EPRS1 DDX39A MTREX ARPC3 HNRNPK AP3M1 ZC3H14 HNRNPA1 RPF1 SIN3A TMEM33 UBXN1 SEPTIN9 MTOR PUF60 RBBP6 NUP155 NCBP1 TGFB1 HMOX2 ATP5F1A PAPOLA ITM2B PRPF31 PRKRA TXNDC5 EDC4 DDX50 ZNF512 ASNS RPN2 SAMM50 EEF1B2 DSP SMARCD1 HMGCS1 DBNL RHOC SRP14 RELB TRIO TTC4 ATG4B PSMB1 EEF1E1 CDK6 RPL30 CPNE3 PDHA1 OAT RBBP4 SRSF6 NACA KDM1A SNRNP70 GATAD2B LEO1 PRDX6 NUP43 DHX36 RCL1 GORASP2 PHB2 TCF25 RRP12 STUB1 MAPK1 RAD21 NCOR2 NFKB2 CCT2 POP1 RTCB SP100 TRMT2A HSPB1 RPL17 SYMPK SNRPD3 NRBP1 COMMD3 CALU SRM ACOT7 FUS SERPINH1 TIMM44 WAPL TXN TFRC ARID1A PLAUR TSR1 PDCD4 DPYSL2 PRPF3 IFIT5 TUBA1A SART1 EHD4 RNPEP API5 RGPD3 ACTR1A FKBP8 ZYX PSMD7 COPG2 NSF VDAC3 U2SURP POLDIP3 MYO9B SRSF3 CCN1 MACROH2A1 COPS2 NOC2L DNAJA3 TBCD TMPO RPP40 SERBP1 NUP133 DDX47 OSBPL9 GLUD1 ZNF384 GLS TTC27 C1QBP HBS1L WDR33 AIFM1 XPO5 MRPS22 WDR3 EEF2 RPS2 COMT NAA15 CUL4A NHP2 ZFC3H1 FHOD1 LASP1 RPL23A GOLGB1 DCPH1 PSMA2 TSG101 GPI RPL35A PAXBP1 MAP4 KIF2A MYL6 SACM1L ARF5 UBAP2L GET4 MEMO1 USP36 WDR55 RPL5 NEFM JMJD6 UTP23 ACO2 RPS24 RPRD1B RPL26 TNPO1 KPNA2 H1-5 SF3B2 PDCD6IP PSMF1 COPS4 ARL1 SPAG1 SAP18 CORO1B YWHAQ MBD1 CHD4 RPS3 MPHOSPH10 PTCD3 NOL10 EBNA1BP2 GLYR1 CDC73 USP10 TXNRD1 NANS ANPEP LYAR SMARCA5 MSH2 CRK ELOB PTBP1 TPM4 PBRM1 ZNF326 POR VPS51 CPNE8 PM20D2 RAVER1 H2AC11 CPSF1 TLN1 PLAU VPS33A FASTKD4 TXNL1 NCKAP1 PSMC6 BZW1 TUBB6 TMEM43 ATP6V1H PSMD14 RPS26 SCRN1 GSPT1 ILK REXO4 SNU13 XRN1 CSNK2A1 GAPDH DRG2 DSTN SUMO1 SMARCD2 TBL1XR1 XRCC5 XPOT KPNA6 MSN SSU72 DLD RPS15 MRPS35 CCAR2 CCDC88A UHRF1 HECTD1 SEC63 IPO11 ZC3H13 RPS20 NUP107 THOC1 H2BC12L MYEF2 UBTF RGPD5 OXSR1 SMARCE1 VRK1 GAPVD1 ERBIN SEH1L BAG2 ACTR1B SKIC2 ALDOA CDC5L ARPC1B SF3B1 TARS1 RAD23B NECAP2 SRPRB SNRPE RRS1 UBE2M LIG3 DHX38 SREK1 BLVRB FABP5 CMPK1 LIMA1 AQR CDC40 NPM1 HNRNPF DDX5 DDOST TOMM70 MLF2 HNRNPDL CDK1 RNF20 EIF3G RBMX TFAM TACO1 FAF2 PGK1 RO60 ALYREF RPS16 ATP6V1B2 SEC61A1 IPO4 HNRNPA3 STAMBP RPL11 APRT EFTUD2 AP2A2 IRGQ PRKCSH PLS3 FEN1 ANP32E LMNA PSMD5 H2AB2 CCT6A CSK SNX6 MRTO4 CPNE1 WASHC2C FUBP1 GSTP1 HNRNPH1 OGA IGF2BP2 DDX6 DOHH KIF23 PSPC1 GPS1 CCT8 H1-2 CHD1 WDR62 RPS25 PIR KHSRP FIP1L1 SRSF2 GNB2 ATP5F1C MPRIP RPL36AL HACD3 TP53BP1 GBE1 LDHA CSTF3 ANXA6 UTP11 DLST HSPA4 RPS6KA3 PAF1 LRRFIP1 SPC25 PCNA TSLIG3A EMD P3H1 DAZAP1 RPS11 PFN1 CEP250 H2BC11 NUP88 COPG1 HMGB2 IMMT YWHAE DPM1 RUVBL1 ARAP1 CDK7 ENO1 POLR1A RPL34 CHCHD3 HEBP1 EIF3C KIF22 XAB2 CDK5RAP3 TBCB ANXA4 COPS3 RAB7A SLC25A3 ZC3H11A STX7 VPS18 NOP14 COASY TBC1D13 COPB2 ACAD9 HSP90B1 MLH1 SMTN UBLCP1 POLR2B TOE1 AATF SPART NPLOC4 RFC1 NUDCD1 CTNNB1 NCOA5 IDI1 SNRPB PAFAH1B2 PELO DKC1 VCPIP1 NAT10 SDCBP SMARCA2 DDRGK1 LARP1 MCM6 AP2M1 FARSA ORC5 TNPO3 RPS8 CFAP20 CD2BP2 DNM2 MAP2K2 NUDCD2 RPS10 PSMC2 EXOSC3 RPL32 FHL2 PGRMC2 ADSS2 ERCC2 KIF5B ATP5F1B NEK9 SRI DBN1 AIMP2 HMGB1 RALY NOMO1 SYNCRIP G3BP1 ZCCHC8 MAK16 USP5 PRP4K CRTAP KPNB1 EHD1 LEMD2 EIF3J PAFAH1B3 DDX21 YTHDF3 AP2A1 TRIP4 RPL35 LIN28B POFUT1 LRRC47 LRRC59 KAT7 TRIP6 AACS CHD2 FTSJ3 ASPSCR1 ARHGAP1 MON2 ENOPH1 SNRPD1 COPE SLC3A2 IQGAP1 CLTC XPO1 SOD1 SMG8 YY1 DPF2 WASHC4 AKAP9 NOLC1 GIPC1 SENP3 CD59 CCT7 ARCN1 RPS15A RBM19 OGDH CAPNS1 PPA1 ACSL4 TWF2 DDX23 RPL8 S100A11 POLR2C SUN1 NSUN5 GPATCH4 SYNM DNAJC8 RBM26 SUCLA2 AHCTF1 CAND1 WBP11 EML4 CLASP1 CUL4B STT3A RPL13 SRSF4 FXR1 CTNNBL1 PXN PAK2 NSFL1C PABPN1 KIF13B ESF1 CAD VIRMA SF3B6 LGALS1 SPR H4C1 PDP1 PLIN3 USP47 CFL1 NAP1L1 RRP8 HNRNPC RRP7A RIC8A TCEA1 RPL28 BAZ1A SMC2 SAR1A RPS19 RPP30 TPM3 DCTN1 TAGLN2 TEX10 ARHGDIA ORC3 RRP36 DNMBP AHNAK2 NDUFB10 MED27 PRKAA1 METTL13 MAP2K1 RBM14 NME2 ATL3 TUBA1C MYO6 CELF1 UMPS MRPS34 EIF5A C19orf47 KDM3B ACOT1 CUL2 FSCN1 EZR OTUB1 EIF4H MTHFD1 MCM5 UTP25 GCC2 ORC4 UBR5 ABCF3 MTCH2 CCDC97 NSUN2 PEBP1 ACTC1 PSMA5 RBM12B GRWD1 PCBP1 MEAK7 DPP9 SRRM2 PML NELFA SAFB2 HSPA5 NUCLEOLIN PSIP1 RPS27A GTF2H4 DDX46 EIF3D UTP3 ISY1 RPL9 DDX17 FYCO1 SEC24B HEXB TFIP11 FASN TFG FAM50A FCF1 MRE11 HSD17B10 COX6B1 DSG2 RECQL ABCD3 ARF4 DCTN3 TWF1 LYPLA2 RPL12 PRPF4 TUBG1 COPS7A CBR1 PRPF6 GOLGA4 MDH2 NOL11 BUD31 CDCP1 KLC1 MAP7D1 STRBP GTF3C3 CWC27 RPL24 SPTLC1 EIF3B SRPRA MAGED2 PARP4 DIMT1 XRN2 PAFAH1B1 EEF1G FARSB USP39 FMNL3 RCN1 RBM22 TBC1D15 HDAC7 ATIC ACTN4 PABPC1 GAR1 STK38 GNAS NELFB PRIM2 YBX3 SLK PPP2R1A RIPOR1 PSMD8 IDH1 URB2 PGAM5 ABCF2 DOCK7 CKAP4 FBXO17 PRPF8 USP9X BOP1 CDK12 BAG6 RPL6 NIPSNAP1 GBF1 MAGEA3 DRG1 ARMCX3 PSMD1 FLNC LONP1 PPP1R18 PDS5A PCMT1 SEPTIN7 AAR2 TPT1 ECH1 CAPN1 EIF6 ARPC2 PRRC2C SUGT1 PPFIA1 KIAA1671 SAFB NEDD4 OSBPL8 CHORDC1 POLR1C DNAAF5 PPIL4 VPS29 RAB18 RRP15 KARS1 NUP214 MTHFD1L HADHA CLUH SCAF8 FMR1 CARS1 TGM2 GNL2 MYO5A H2AC18 ACP1 THOC2 RAE1 DNAJC2 RACGAP1 CANX NCAPD2 CMAS PLAA HNRNPM ACO1 NUDC AIP ARGLU1 GRHPR LARS1 PCBP2 KRR1 SEC23IP SURF4 HERC4 TBC1D5 BUB3 CUL7 YWHAH NPM3 HDGF OPTN CDC42BPB GNL3L NOL7 PMPCA HNRNPA2B1 HNRNPAB MAPK14 UTP6 IMP4 FLII FAM120A EIF3L KPNA4 CAPZA1 INTS2 NSDHL RUFY1 HSPA8 ATAD3A FXR2 VPS4B AIMP1 HAT1 RPL7 NSMCE4A HGS PRAME CCDC47 TUBB4B RNPS1 EIF2S3 HDAC2 TRMT112 GCN1 DDX54 PKN2 PLS1 RRP9 HPF1 CDK11A RRBP1 SMARCA1 TRIP12 UBR4 RANBP1 NOL6 KCMF1 GET3 BAZ2A ITGA6 ATXN10 BRAT1 UTP4 SORD ZNF638 MAP1B ATP6V0A1 CCDC22 RAB3GAP1 CALR SF3A2 RPL37A PPIA SAE1 CSTF1 PON2 HSPA14 RPLP2 SLC25A5 PIK3R4 AK1 PAICS PRPF40A TYMS RFC4 AAK1 PSMD11 CYFIP1 ACIN1 RPL36 NIBAN2 CDK9 PPM1G LTA4H TRIM33 INF2 RAB14
